Gene lists read by software from the paper's tables and supplementary files (Rummagene). Names were converted to human gene symbols, whatever the organism studied; row order is not kept.

Genes (82): ABI3, ADAMDEC1, APOBEC3G, APOBEC3H, APOL3, C1QA, C1QB, C1QC, CALHM6, CCL4, CCL5, CCL8, CCR5, CD2, CD27, CD48, CD6, CD72, CD74, CD80, CRTAM, CXCL9, CXCR3, CXCR6, DOK2, ETV7, FASLG, GBP1, GBP2, GBP4, GBP5, GIMAP5, GNGT2, GZMA, GZMB, GZMH, GZMK, GZMM, HCST, HLA-B, HLA-DPB1, HLA-E, HLA-F, ICOS, IFI30, IFNG, IGFLR1, IL12RB1, IL18BP, IL21R, IL2RB, IRF1, KIR2DL4, KLRD1, KLRK1, LAP3, LILRB4, NCOR2, NKG7, NR1H3, PDCD1, PLA2G2D, PRF1, PSMB10, PSMB8, PSMB9, PSME2, SIRPG, SLA2, SLAMF6, SLAMF7, SLAMF8, SLC15A3, SP140, STAT1, TAP1, TBX21, TIGIT, TNFRSF9, WARS1, XCL2, ZNF80
Column: 40001_2023_1583_MOESM2_ESM.xlsx-Sheet1-Gene_Symbol
Caption: with LAG3 (Fig. 5A). Subsequently, we obtained the top 100 LAG3-related genes from the GEPIA**2**  Additional file 2: Table S1. The top 100 LAG3-related genes from the GEPIA2 database

Paper: PMC10729452
